Paper: PMC5737375 (part 1 of 2)
Gene lists read by software from the paper's tables and supplementary files (Rummagene). Names were converted to human gene symbols, whatever the organism studied; row order is not kept.

Column: dsx007.nxml--Gene; dsx007.nxml--Gene_symbol
Caption: with a gene symbol occurred in one or more recent screens of gene essentiality (**Table 7**)  Essentiality of genes with fixed, derived woolly mammoth indels occurring in protein-coding regionsKIFC3NOL8WWC1ETNK1ADAMTSL1ARHGEF28PAX2RALGPS2GPR83ARPP21PGAM2SBNO2
Genes (12): ADAMTSL1 ARHGEF28 ARPP21 ETNK1 GPR83 KIFC3 NOL8 PAX2 PGAM2 RALGPS2 SBNO2 WWC1

Column: mammoth_supplementary_material_1_dsx007.xls-WM_fixed_aa_substitutions-Gene
Caption: protein-coding genes with a start loss and 18 protein-coding genes with pre-mature stop codons (**Supplementary Material S1**)  Click here for additional data file
Genes (1454): A2ML1 AAK1 AASDHPPT AASS ABCA12 ABCA4 ABCA5 ABCB1 ABCB11 ABCB5 ABCC10 ABCC11 ABCC2 ABCG8 ABHD6 ABI3BP ABL1 ABR ACAA2 ACAD10 ACADL ACADM ACAP3 ACBD3 ACKR4 ACOD1 ACOT11 ACOT12 ACOX2 ACSF3 ACSL5 ACSM4 ADAM15 ADAM20 ADAM29 ADCK2 ADCY6 ADGRE2 ADGRF3 ADGRG3 ADGRG7 ADGRV1 ADPRS ADRB2 AFAP1L1 AFDN AGRN AHCTF1 AHNAK2 AHSG AK1 ALB ALG11 ALG8 ALMS1 ALOX12B ALPK1 AMPD1 ANGPTL3 ANKEF1 ANKIB1 ANKK1 ANKLE1 ANKRD11 ANKRD12 ANKRD23 ANKRD44 ANPEP ANTKMT ANXA3 AOX1 AP4B1 AP4E1 APAF1 APBA3 APCDD1 APEH APOA4 APOB AQR ARAP1 ARAP2 ARAP3 ARFGAP1 ARFGEF3 ARGFX ARHGAP20 ARHGAP25 ARHGAP31 ARHGAP44 ARHGAP6 ARHGAP9 ARHGEF19 ARHGEF28 ARHGEF40 ARHGEF6 ARID4A ARMH4 ARSK ASAH1 ASAP3 ASH1L ASXL1 ATAD5 ATG12 ATG9B ATIC ATMIN ATOSA ATP11B ATP13A4 ATP2A3 ATP2B4 ATP5MC2 ATP5MC3 ATP7B ATRAID AVIL AZIN2 BAAT BAK1 BARX2 BAZ1A BBS10 BCAN BCAS1 BCL2L14 BCL9L BCOR BIRC2 BLOC1S6 BMAL1 BMP2 BMS1 BOC BOD1L1 BORA BPIFA1 BPIFC BPNT2 BPTF BRCA1 BRCA2 BRD4 BRINP2 BRIP1 BRS3 BSCL2 BSN BTAF1 BTBD7 BTBD8 BUD13 C10orf53 C10orf90 C11orf16 C11orf65 C16orf89 C19orf44 C1QTNF2 C1QTNF6 C1orf116 C1orf167 C1orf52 C22orf15 C2CD2L C2CD3 C2orf78 C5 C5AR1 C6 C6orf120 C6orf141 C9orf152 CA1 CACNA1F CACNA1I CAD CAGE1 CALHM1 CALHM3 CALHM6 CAPN1 CAPN2 CAPN6 CAPN7 CAPNS2 CAPS2 CARMIL2 CASP6 CAST CATSPER1 CATSPERB CATSPERG CATSPERT CC2D1A CC2D1B CCDC138 CCDC141 CCDC159 CCDC160 CCDC17 CCDC33 CCDC6 CCDC63 CCDC66 CCDC8 CCL17 CCL24 CCP110 CD101 CD163 CD1D CD1E CD4 CD55 CD7 CDC14A CDC25C CDC37L1 CDC45 CDC7 CDH17 CDH23 CDK15 CDK5RAP3 CELSR1 CEMIP2 CEP126 CEP152 CEP170 CEP192 CEP290 CEP85 CEP95 CEP97 CES3 CES5A CFAP107 CHADL CHAT CHD6 CHD9 CHIA CHL1 CHMP4A CHPT1 CHRNA6 CHRNA9 CHRNB3 CIMIP2B CIMIP5 CIROZ CIRSR CLASP1 CLASP2 CLEC14A CLSPN CLVS1 CNBD1 CNDP1 CNTF CNTRL COG1 COL10A1 COL13A1 COL16A1 COL17A1 COL19A1 COL20A1 COL27A1 COL6A6 COL7A1 COL8A2 COMMD8 COPG2 COQ2 COX4I1 CP CPAP CPLANE1 CR2 CRACD CRACDL CRISPLD1 CROCC2 CRTC1 CSF1R CSF2RA CSF3R CSMD2 CSPG5 CTNS CTRC CTSE CTSH CTSS CUBN CUL9 CWC22 CXCL17 CXCL8 CYB561A3 CYB561D1 CYB5A CYB5R4 CYP17A1 CYP2U1 CYP39A1 DACT1 DBN1 DBNL DCAF1 DCP1A DCPS DCSTAMP DDC DDHD1 DDIAS DDR1 DDR2 DDX10 DDX21 DDX24 DDX31 DDX55 DEGS1 DENND1A DEPDC1 DHCR24 DHX30 DHX34 DHX37 DIDO1 DISP1 DIXDC1 DLG5 DLK2 DLL3 DLST DMXL1 DNA2 DNAAF2 DNAAF8 DNAH1 DNAH10 DNAH11 DNAH7 DNAH8 DNAH9 DNAJB7 DNAJC12 DNAJC22 DNAJC6 DNMBP DONSON DPH2 DPP3 DPP4 DPY19L3 DRC11 DRD2 DSEL DSG1 DSG2 DSG4 DST DSTYK DTWD2 DTX2 DUOX1 DUOXA1 DUS1L DYNC2H1 DYSF DYTN DZANK1 EEF1AKMT1 EEIG2 EFCAB13 EFCAB6 EFR3A EGF EHHADH EIF2AK2 EIF2D EIF4H ELANE ELOVL1 ELP1 ELP2 ELP4 ELP5 ELP6 EMC1 EML4 ENDOU ENPEP ENPP1 ENPP4 EPHB3 EPS15 ERCC6 ERCC6L ERMN ERN2 ESPL1 ESRP1 ESYT1 ETFBKMT ETNPPL EVI2B EWSR1 EXD1 EXPH5 EZH1 F11 F5 F8 FABP2 FABP4 FADS3 FAH FAM135B FAM151A FAM161B FAM171B FAM178B FAM181A FAM184B FAN1 FANCC FANCM FAP FASN FASTKD4 FAT2 FAT4 FBN3 FBXL4 FBXO34 FBXO40 FBXO46 FBXW12 FCAMR FCHO1 FCRL6 FCSK FER1L6 FFAR1 FGA FHDC1 FHIP2B FHOD1 FIBCD1 FKBP15 FLG2 FLNB FLOT2 FLT1 FMNL1 FMO4 FN1 FNDC3B FNDC7 FOXI1 FOXN1 FOXP4 FPGS FREM1 FREM2 FRG1 FRMPD1 FRMPD2 FRYL FSD2 FTCDNL1 FTL FYCO1 G6PC1 G6PC2 GAB1 GABPB2 GABRR2 GALNT11 GANC GARRE1 GBA1 GET4 GFRAL GGCX GHR GIGYF2 GJA10 GJB4 GKN1 GKN2 GLB1 GLDC GLIPR1 GLMN GLRA1 GM2A GMEB2 GNL3 GNL3L GNRHR GOLT1A GORAB GP2 GPA33 GPATCH2 GPD2 GPR132 GPR149 GPR151 GPR161 GPR84 GRHL1 GRK6 GRK7 GSTZ1 GTF2H4 GTF3C3 GTPBP4 HACL2 HAUS6 HCAR1 HEATR6 HERC3 HERC6 HESX1 HHIPL2 HIP1 HIRIP3 HIVEP1 HMSD HNMT HNRNPM HOATZ HOGA1 HOMEZ HOOK2 HPS1 HPX HR HRC HRH1 HSD17B4 HTR1E HUS1 HYCC1 HYDIN HYOU1 IBA57 ICE1 ICOS IDH2 IDH3G IFIT3 IFRD2 IGDCC4 IGSF10 IGSF3 IGSF6 IHO1 IKBIP IL17RB IL22RA1 IL24 IL31RA IL36A IL4 IMMT IMPG2 INHBE INPP5D INPP5F INSYN2B INTS12 INTS6 INVS IQCJ IRAG1 IRAK3 IRF3 IRGM IRS1 ISX ITGA10 ITGA11 ITGA5 ITGA8 ITGAE ITGAX ITGB4 ITIH1 ITIH6 ITPR1 ITPRID1 ITPRID2 JADE1 JAG1 JAM2 JCHAIN JHY JMJD1C JMJD4 KANK4 KANSL1 KATNIP KBTBD11 KCNA1 KCNH4 KCNIP3 KCNMB3 KCNQ1 KCNQ5 KCNRG KCP KDM5A KDM8 KHK KIAA0319L KIAA0408 KIAA1217 KIAA2012 KIF13B KIF14 KIF15 KIF20A KIF24 KIF27 KIF2B KIF5A KIF7 KIZ KL KLHDC4 KLK7 KMT2A KMT2B KMT2D KNDC1 KNG1 KNOP1 KNTC1 KPNA5 KRT14 KRT23 KRT27 KRT28 KRT39 KRT4 KRT40 KRT5 KRT73 KRT76 KRT79 KRT8 KRT80 KRT84 KRTDAP KY L2HGDH L3MBTL2 LAMA2 LAMB1 LAMB2 LAMB3 LAMC2 LAMP1 LAMP3 LARGE1 LAYN LDHD LEKR1 LEMD2 LENG8 LGALS3 LGALS8 LGALSL LGR5 LINS1 LMO7 LNX1 LPGAT1 LPIN1 LPIN2 LPIN3 LRBA LRCH1 LRFN5 LRR1 LRRC27 LRRC36 LRRC49 LRRC9 LRRD1 LRRIQ1 LRRIQ4 LRRN4 LSG1 LTN1 LURAP1 LYST LYVE1 M1AP MAB21L4 MACF1 MADD MAN1C1 MAP2 MAP3K13 MAP3K19 MAP9 MAPK8IP1 MAPKBP1 MASP2 MAST4 MATN2 MAVS MBD6 MBL2 MBOAT2 MCCC2 MCF2L2 MCHR2 MCM10 MECOM MED1 MED12L MED13 MEIOC MEP1B MESP1 METTL13 METTL25 MFSD12 MGAT4A MGAT4C MGAT5B MICALL2 MINAR1 MINDY1 MIOS MKI67 MKKS MLH3 MLIP MLPH MLXIPL MMP17 MMP25 MMP9 MMS19 MNMIP1 MOBP MOCOS MON1A MPDZ MPI MPO MPP4 MRPL35 MRPL4 MRRF MRTFB MRTO4 MS4A18 MS4A8 MSLN MTERF1 MTF1 MTNAP1 MTO1 MTR MTREX MTRF1 MTSS1 MUC13 MUSK MVD MXD1 MYH1 MYH13 MYLK MYO15B MYO1A MYO1H MYO3A MYO7A MYOC MYOT MYRIP MYZAP MZB1 N4BP3 NAA11 NAA15 NACAD NADK NAF1 NAGA NAT10 NAV2 NCAN NCAPH NCKAP5 NCKAP5L NCKIPSD NCLN NCOA6 NCOR1 NDC1 NDE1 NEB NES NETO2 NF1 NFKBIZ NGEF NGFR NHS NIBAN3 NID1 NIN NINJ1 NLGN2 NLRC5 NLRP12 NMBR NME8 NMI NOA1 NOBOX NOD2 NOP2 NOTCH2 NOX4 NOX5 NPAT NPC1 NPC1L1 NPHP1 NPLOC4 NPPA NRP2 NRROS NSD1 NSMAF NSUN6 NT5C NUDT13 NUDT9 NUMA1 NUP210 NUP210L NUP214 NUP50 NUP62 NWD1 NXPE1 NYAP1 OAS2 OBI1 OCA2 ODAD4 ODR4 OIP5 OLFM4 OLFML2A OMD OMG OPLAH OR10G6 OR10J5 OR13J1 OR1K1 OR1L1 OR2AT4 OR2G3 OR4C3 OR4D1 OR51E2 OR51F2 OR5AU1 OR5B21 OR6T1 OR9I1 OTOP3 OVGP1 OXA1L OXSM P4HA2 PACS1 PADI1 PAK5 PANX1 PARP14 PARPBP PASK PAX2 PAXIP1 PCDH15 PCDHAC2 PCDHGC5 PCGF3 PCLO PCNT PCYOX1L PCYT2 PDCD6IP PDE6B PDE7B PDGFRB PDILT PDP2 PDS5B PDZD2 PDZD8 PEBP1 PEBP4 PER3 PERP PES1 PEX1 PEX11G PFAS PGPEP1L PGS1 PHACTR4 PHC1 PHC2 PHF3 PHIP PHLPP2 PHYHD1 PIGR PIK3C2A PIK3C2G PIK3R4 PIP4K2A PIR PITPNM1 PIWIL4 PKD1 PKD1L1 PKP1 PLA2G4E PLAC8L1 PLAU PLCB3 PLCH1 PLCL1 PLEKHA7 PLEKHG3 PLEKHG6 PLEKHH1 PLIN2 PLK5 PLOD1 PLPBP PLPP5 PLS1 PLXNA3 PLXNB1 PLXNC1 PM20D1 PODXL2 POGLUT1 POLA1 POLG POLH POLN POLR3G POM121L2 POP1 POU6F1 PPARGC1B PPFIA3 PPM1H PPM1J PPP1R13L PPP1R37 PPP1R3C PPP6R3 PPT1 PRAM1 PRDM2 PRMT9 PROSER1 PROSER2 PRRC2B PRSS48 PRSS53 PSAP PSD2 PSEN2 PTCHD3 PTK2 PTPN1 PTPN13 PTPRC PTPRH PTPRJ PTPRZ1 PTTG1IP PTX4 PXK QDPR QRSL1 R3HCC1 RAB21 RAB26 RAB3GAP2 RABGAP1 RABGAP1L RAD51AP1 RAD52 RAD54B RAG1 RALGAPA1 RALGDS RALGPS2 RANBP6 RAP1GAP2 RAP1GDS1 RAPGEF2 RAPGEF5 RARS1 RARS2 RASEF RASIP1 RASSF9 RBBP6 RBL1 RBM19 RBM23 RBM28 RBM44 RCC1L RCSD1 REEP3 RELN RERE REST RETREG2 REV3L RFLNB RFWD3 RFX6 RHBDD1 RHBDF1 RICTOR RIF1 RIOK1 RIPK2 RIPOR3 RMP64 RNASE10 RNF126 RNF149 RNF151 RNF180 RNF214 RNF25 RNF40 RNF43 RNF6 ROBO4 RORC ROS1 RP1 RP1L1 RPH3A RPN1 RPN2 RPP38 RPS17 RPS6KL1 RRP1 RRP12 RRP1B RRP9 RSBN1 RSF1 RSPO4 RTN3 RTP3 RTTN RUBCNL RUNX2 RXFP2 RYR1 RYR3 S100A3 SACK1C SACK1E SAG SALL4 SAMD15 SASH3 SAXO2 SCAF4 SCAF8 SCAMP2 SCARA3 SCARF1 SCD SCN10A SCNM1 SCNN1D SCRN2 SEC16B SEC24C SEC31B SECISBP2 SECISBP2L SELENOI SELENOP SELPLG SEMA3F SEMA6A SEMA6C SENP2 SENP5 SERPINA11 SERPINA12 SERPINB1 SERPINE1 SERPINE3 SERPING1 SETD1B SETD2 SETD7 SEZ6 SF3A1 SFR1 SFSWAP SFXN2 SGO2 SGSM2 SGTB SH2D5 SHROOM1 SHROOM3 SHROOM4 SI SIGLEC1 SIK3 SIMC1 SIN3B SKA2 SLC11A2 SLC13A1 SLC13A2 SLC15A2 SLC18B1 SLC1A4 SLC22A11 SLC22A12 SLC22A31 SLC24A2 SLC25A26 SLC26A1 SLC26A2 SLC26A3 SLC26A7 SLC26A8 SLC30A10 SLC33A1 SLC35A2 SLC35A4 SLC38A4 SLC39A2 SLC39A5 SLC44A3 SLC4A1 SLC4A11 SLC4A5 SLC5A1 SLC67A1 SLC67A2 SLC6A13 SLC6A2 SLC6A20 SLC6A4 SLC7A11 SLC9A4 SLCO1C1 SLCO2B1 SLIT1 SLITRK1 SLITRK4 SLMAP SLX4 SMOC1 SMPD1 SMPD2 SNAP47 SNAPC2 SND1 SNIP1 SNX1 SNX7 SOCS4 SON SORBS1 SORL1 SPARCL1 SPATA21 SPATA31G1 SPATA45 SPEG SPEN SPG11 SPHKAP SPICE1 SPINK5 SPN SPRED3 SPTA1 SPTB SPTBN5 SSC5D SSH2 ST6GALNAC5 STAB1 STARD13 STON2 STRC SUN5 SVEP1 SWAP70 SWSAP1 SYCP2L SYNE1 SYNE2 SYNM SYT16 SYT6 TACR3 TAGAP TAS1R2 TASOR2 TBCC TBX10 TBX19 TBX3 TBXAS1 TCEAL8 TCF15 TCN1 TCN2 TCOF1 TCP11L2 TCTN2 TDRD12 TDRD15 TEDC2 TEK TET1 TEX14 TEX15 TEX47 TF TFG TFRC TG TGM2 TGM5 TGM7 THAP9 THEM4 THNSL2 THSD7B TIAM2 TICRR TIRAP TJP1 TJP2 TKFC TKTL2 TLCD2 TLL2 TLN2 TM4SF1 TM4SF4 TMC2 TMC4 TMC6 TMCC1 TMEM108 TMEM109 TMEM114 TMEM161A TMEM184C TMEM255B TMEM41A TMEM63B TMEM67 TMEM74 TMEM87A TMLHE TMPRSS11B TMPRSS2 TNP2 TNR TOE1 TOP6BL TPH1 TPX2 TRA2A TRAF3IP3 TRAP1 TRAPPC12 TRAPPC14 TRAT1 TREH TREML2 TRIM37 TRIM58 TRIM8 TRIT1 TRMT2A TROAP TRPM2 TRPM4 TRPM8 TRPV2 TRPV3 TSC2 TSC22D1 TSEN2 TSHZ2 TSHZ3 TSPAN16 TSPEAR TTC12 TTC27 TTC32 TTC34 TTC8 TTI1 TTI2 TTK TTLL12 TTLL4 TTN TULP1 TUT7 TXN2 TXNDC15 TXNRD1 TYW3 UBAP1 UBAP2L UBE2G2 UBE2T UBE4B UBR1 UBR2 UBXN6 UCK2 UMOD UMODL1 UNC119 UNC13B UNC79 UPF3A URB1 USP16 USP28 USP29 USP42 USP43 USP45 USP8 VANGL2 VAPA VCAN VEGFD VILL VPS13B VPS13D VPS18 VWA5B2 WARS1 WASF3 WBP1 WDFY3 WDR12 WDR25 WDR3 WDR88 WIPF3 WIZ WNK2 WNK3 WRN WWC2 XDH XPO6 XRCC1 XRRA1 YIF1A YLPM1 YPEL1 ZAP70 ZBED6 ZBTB10 ZBTB37 ZBTB46 ZBTB49 ZC2HC1C ZC3H12B ZC3HAV1 ZDBF2 ZDHHC4 ZFHX4 ZFP62 ZFYVE9 ZKSCAN2 ZMYM2 ZMYND15 ZNF174 ZNF182 ZNF213 ZNF217 ZNF274 ZNF280A ZNF280B ZNF280D ZNF292 ZNF318 ZNF384 ZNF462 ZNF512B ZNF541 ZNF575 ZNF598 ZNF606 ZNF618 ZNF683 ZNF750 ZNF783 ZNF827 ZNF831 ZP1 ZP4 ZSCAN1 ZSCAN18 ZSCAN20

Column: mammoth_supplementary_material_1_dsx007.xls-WM_fixed_aa_substitutions-TSL
Caption: protein-coding genes with a start loss and 18 protein-coding genes with pre-mature stop codons (**Supplementary Material S1**)  Click here for additional data file
Genes (1454): A2ML1 AAK1 AASDHPPT AASS ABCA12 ABCA4 ABCA5 ABCB1 ABCB11 ABCB5 ABCC10 ABCC11 ABCC2 ABCG8 ABHD6 ABI3BP ABL1 ABR ACAA2 ACAD10 ACADL ACADM ACAP3 ACBD3 ACKR4 ACOD1 ACOT11 ACOT12 ACOX2 ACSF3 ACSL5 ACSM4 ADAM15 ADAM20 ADAM29 ADCK2 ADCY6 ADGRE2 ADGRF3 ADGRG3 ADGRG7 ADGRV1 ADPRS ADRB2 AFAP1L1 AFDN AGRN AHCTF1 AHNAK2 AHSG AK1 ALB ALG11 ALG8 ALMS1 ALOX12B ALPK1 AMPD1 ANGPTL3 ANKEF1 ANKIB1 ANKK1 ANKLE1 ANKRD11 ANKRD12 ANKRD23 ANKRD44 ANPEP ANTKMT ANXA3 AOX1 AP4B1 AP4E1 APAF1 APBA3 APCDD1 APEH APOA4 APOB AQR ARAP1 ARAP2 ARAP3 ARFGAP1 ARFGEF3 ARGFX ARHGAP20 ARHGAP25 ARHGAP31 ARHGAP44 ARHGAP6 ARHGAP9 ARHGEF19 ARHGEF28 ARHGEF40 ARHGEF6 ARID4A ARMH4 ARSK ASAH1 ASAP3 ASH1L ASXL1 ATAD5 ATG12 ATG9B ATIC ATMIN ATOSA ATP11B ATP13A4 ATP2A3 ATP2B4 ATP5MC2 ATP5MC3 ATP7B ATRAID AVIL AZIN2 BAAT BAK1 BARX2 BAZ1A BBS10 BCAN BCAS1 BCL2L14 BCL9L BCOR BIRC2 BLOC1S6 BMAL1 BMP2 BMS1 BOC BOD1L1 BORA BPIFA1 BPIFC BPNT2 BPTF BRCA1 BRCA2 BRD4 BRINP2 BRIP1 BRS3 BSCL2 BSN BTAF1 BTBD7 BUD13 C10orf53 C10orf90 C11orf16 C11orf65 C16orf89 C19orf44 C1QTNF2 C1QTNF6 C1orf116 C1orf167 C1orf52 C22orf15 C2CD2L C2CD3 C2orf78 C5 C5AR1 C6 C6orf120 C6orf141 C9orf152 CA1 CACNA1F CACNA1I CAD CAGE1 CALHM1 CALHM3 CALHM6 CAPN1 CAPN2 CAPN6 CAPN7 CAPNS2 CAPS2 CARMIL2 CASP6 CAST CATSPER1 CATSPERB CATSPERG CATSPERT CC2D1A CC2D1B CCDC138 CCDC141 CCDC159 CCDC160 CCDC17 CCDC33 CCDC6 CCDC63 CCDC66 CCDC8 CCL17 CCL24 CCP110 CD101 CD163 CD1E CD4 CD55 CD7 CDC14A CDC25C CDC37L1 CDC45 CDC7 CDH17 CDH23 CDK15 CDK5RAP3 CELSR1 CEMIP2 CEP126 CEP152 CEP170 CEP192 CEP290 CEP85 CEP95 CEP97 CES3 CES5A CFAP107 CHADL CHAT CHD6 CHD9 CHIA CHL1 CHMP4A CHPT1 CHRNA6 CHRNA9 CHRNB3 CIMIP2B CIMIP5 CIROZ CIRSR CLASP1 CLASP2 CLEC14A CLSPN CLVS1 CNBD1 CNDP1 CNTF CNTRL COG1 COL10A1 COL13A1 COL16A1 COL17A1 COL19A1 COL20A1 COL27A1 COL6A6 COL7A1 COL8A2 COMMD8 COPG2 COQ2 COX4I1 CP CPAP CPLANE1 CR2 CRACD CRACDL CRISPLD1 CROCC2 CRTC1 CSF1R CSF2RA CSF3R CSMD2 CSPG5 CTNS CTRC CTSE CTSH CTSS CUBN CUL9 CWC22 CXCL17 CXCL8 CYB561A3 CYB561D1 CYB5A CYB5R4 CYP17A1 CYP2U1 CYP39A1 DACT1 DBN1 DBNL DCAF1 DCP1A DCPS DCSTAMP DDC DDHD1 DDIAS DDR1 DDR2 DDX10 DDX21 DDX24 DDX31 DDX55 DEGS1 DENND1A DEPDC1 DHCR24 DHX30 DHX34 DHX37 DIDO1 DISP1 DIXDC1 DLG5 DLK2 DLL3 DLST DMXL1 DNA2 DNAAF2 DNAAF8 DNAH1 DNAH10 DNAH11 DNAH7 DNAH8 DNAH9 DNAJB7 DNAJC12 DNAJC22 DNAJC6 DNMBP DONSON DPH2 DPP3 DPP4 DPY19L3 DRC11 DRD2 DSEL DSG1 DSG2 DSG4 DST DSTYK DTWD2 DTX2 DUOX1 DUOXA1 DUS1L DYNC2H1 DYSF DYTN DZANK1 EEF1AKMT1 EEIG2 EFCAB13 EFCAB6 EFR3A EGF EHHADH EIF2AK2 EIF2D EIF4H ELANE ELOVL1 ELP1 ELP2 ELP4 ELP5 ELP6 EMC1 EML4 ENDOU ENPEP ENPP1 ENPP4 EPHB3 EPS15 ERCC6 ERCC6L ERMN ERN2 ESPL1 ESRP1 ESYT1 ETFBKMT ETNPPL EVI2B EWSR1 EXD1 EXPH5 EZH1 F11 F5 F8 FABP2 FABP4 FADS3 FAH FAM135B FAM151A FAM161B FAM171B FAM178B FAM181A FAM184B FAN1 FANCC FANCM FAP FASN FASTKD4 FAT2 FAT4 FBN3 FBXL4 FBXO34 FBXO40 FBXO46 FBXW12 FCAMR FCHO1 FCRL6 FCSK FER1L6 FFAR1 FGA FHDC1 FHIP2B FHOD1 FIBCD1 FKBP15 FLG2 FLNB FLOT2 FLT1 FMNL1 FMO4 FN1 FNDC3B FNDC7 FOXI1 FOXN1 FOXP4 FPGS FREM1 FREM2 FRG1 FRMPD1 FRMPD2 FRYL FSD2 FTCDNL1 FTL FYCO1 G6PC1 G6PC2 GAB1 GABPB2 GABRR2 GALNT11 GANC GARRE1 GBA1 GET4 GFRAL GGCX GHR GIGYF2 GJA10 GJB4 GKN1 GKN2 GLB1 GLDC GLIPR1 GLMN GLRA1 GM2A GMEB2 GNL3 GNL3L GNRHR GOLT1A GORAB GP2 GPA33 GPATCH2 GPD2 GPR132 GPR149 GPR151 GPR161 GPR84 GRHL1 GRK6 GRK7 GSTZ1 GTF2H4 GTF3C3 GTPBP4 HACL2 HAUS6 HCAR1 HEATR6 HERC3 HERC6 HESX1 HHIPL2 HIP1 HIRIP3 HIVEP1 HMSD HNMT HNRNPM HOATZ HOGA1 HOMEZ HOOK2 HPS1 HPX HR HRC HRH1 HSD17B4 HTR1E HUS1 HYCC1 HYDIN HYOU1 IBA57 ICE1 ICOS IDH2 IDH3G IFIT3 IFRD2 IGDCC4 IGSF10 IGSF3 IGSF6 IHO1 IKBIP IL17RB IL22RA1 IL24 IL31RA IL36A IL4 IMMT IMPG2 INHBE INPP5D INPP5F INSYN2B INTS12 INTS6 INVS IQCJ IRAG1 IRAK3 IRF3 IRGM IRS1 ISX ITGA10 ITGA11 ITGA5 ITGA8 ITGAE ITGAX ITGB4 ITIH1 ITIH6 ITPR1 ITPRID1 ITPRID2 JADE1 JAG1 JAM2 JCHAIN JHY JMJD1C JMJD4 KANK4 KANSL1 KATNIP KBTBD11 KCNA1 KCNH4 KCNIP3 KCNMB3 KCNQ1 KCNQ5 KCNRG KCP KDM5A KDM8 KHK KIAA0319L KIAA0408 KIAA1217 KIAA2012 KIF13B KIF14 KIF15 KIF20A KIF24 KIF27 KIF2B KIF5A KIF7 KIZ KL KLHDC4 KLK7 KMT2A KMT2B KMT2D KNDC1 KNG1 KNOP1 KNTC1 KPNA5 KRT14 KRT23 KRT27 KRT28 KRT39 KRT4 KRT40 KRT5 KRT73 KRT76 KRT79 KRT8 KRT80 KRT84 KRTDAP KY L2HGDH L3MBTL2 LAMA2 LAMB1 LAMB2 LAMB3 LAMC2 LAMP1 LAMP3 LARGE1 LAYN LDHD LEKR1 LEMD2 LENG8 LGALS3 LGALS8 LGALSL LGR5 LINS1 LMO7 LNX1 LPGAT1 LPIN1 LPIN2 LPIN3 LRBA LRCH1 LRFN5 LRR1 LRRC27 LRRC36 LRRC49 LRRC9 LRRD1 LRRIQ1 LRRIQ4 LRRN4 LSG1 LTN1 LURAP1 LYST LYVE1 M1AP MAB21L4 MACF1 MADD MAN1C1 MAP2 MAP3K13 MAP3K19 MAP9 MAPK8IP1 MAPKBP1 MARCHF10 MARS1 MASP2 MAST4 MATN2 MAVS MBD6 MBL2 MBOAT2 MCCC2 MCF2L2 MCHR2 MCM10 MECOM MED1 MED12L MED13 MEIOC MEP1B MESP1 METTL13 METTL25 MFSD12 MGAT4A MGAT4C MGAT5B MICALL2 MINAR1 MINDY1 MIOS MKI67 MKKS MLH3 MLIP MLPH MLXIPL MMP17 MMP25 MMP9 MMS19 MNMIP1 MOBP MOCOS MON1A MPDZ MPI MPO MPP4 MRPL35 MRPL4 MRRF MRTFB MRTO4 MS4A18 MS4A8 MSLN MTERF1 MTF1 MTNAP1 MTO1 MTR MTREX MTRF1 MTSS1 MUC13 MUSK MVD MXD1 MYH1 MYH13 MYLK MYO15B MYO1A MYO1H MYO3A MYO7A MYOC MYOT MYRIP MYZAP MZB1 N4BP3 NAA11 NAA15 NACAD NADK NAF1 NAGA NAT10 NAV2 NCAN NCAPH NCKAP5 NCKAP5L NCKIPSD NCLN NCOA6 NCOR1 NDC1 NDE1 NEB NES NETO2 NF1 NFKBIZ NGEF NGFR NHS NIBAN3 NID1 NIN NINJ1 NLGN2 NLRC5 NLRP12 NMBR NME8 NMI NOA1 NOBOX NOD2 NOP2 NOTCH2 NOX4 NOX5 NPAT NPC1 NPC1L1 NPHP1 NPLOC4 NPPA NRP2 NRROS NSD1 NSMAF NSUN6 NT5C NUDT13 NUDT9 NUMA1 NUP210 NUP210L NUP214 NUP50 NUP62 NWD1 NXPE1 NYAP1 OAS2 OBI1 OCA2 ODAD4 ODR4 OIP5 OLFM4 OLFML2A OMD OMG OPLAH OR10G6 OR10J5 OR13J1 OR1K1 OR1L1 OR2AT4 OR2G3 OR4C3 OR4D1 OR51E2 OR51F2 OR5AU1 OR5B21 OR6T1 OR9I1 OTOP3 OVGP1 OXA1L OXSM P4HA2 PACS1 PADI1 PAK5 PANX1 PARP14 PARPBP PASK PAX2 PAXIP1 PCDH15 PCDHAC2 PCDHGC5 PCGF3 PCLO PCNT PCYOX1L PCYT2 PDCD6IP PDE6B PDE7B PDGFRB PDILT PDP2 PDS5B PDZD2 PDZD8 PEBP1 PEBP4 PER3 PERP PES1 PEX1 PEX11G PFAS PGPEP1L PGS1 PHACTR4 PHC1 PHC2 PHF3 PHIP PHLPP2 PHYHD1 PIGR PIK3C2A PIK3C2G PIK3R4 PIP4K2A PIR PITPNM1 PIWIL4 PKD1 PKD1L1 PKP1 PLA2G4E PLAC8L1 PLAU PLCB3 PLCH1 PLCL1 PLEKHA7 PLEKHG3 PLEKHG6 PLEKHH1 PLIN2 PLK5 PLOD1 PLPBP PLPP5 PLS1 PLXNA3 PLXNB1 PLXNC1 PM20D1 PODXL2 POGLUT1 POLA1 POLG POLH POLN POLR3G POM121L2 POP1 POU6F1 PPARGC1B PPFIA3 PPM1H PPM1J PPP1R13L PPP1R37 PPP1R3C PPP6R3 PPT1 PRAM1 PRDM2 PRMT9 PROSER1 PROSER2 PRRC2B PRSS48 PRSS53 PSAP PSD2 PSEN2 PTCHD3 PTK2 PTPN1 PTPN13 PTPRC PTPRH PTPRJ PTPRZ1 PTTG1IP PTX4 PXK QDPR QRSL1 R3HCC1 RAB21 RAB26 RAB3GAP2 RABGAP1 RABGAP1L RAD51AP1 RAD52 RAD54B RAG1 RALGAPA1 RALGDS RALGPS2 RANBP6 RAP1GAP2 RAP1GDS1 RAPGEF2 RAPGEF5 RARS1 RARS2 RASEF RASIP1 RASSF9 RBBP6 RBL1 RBM19 RBM23 RBM28 RBM44 RCC1L RCSD1 REEP3 RELN RERE REST RETREG2 REV3L RFLNB RFWD3 RFX6 RHBDD1 RHBDF1 RICTOR RIF1 RIOK1 RIPK2 RIPOR3 RMP64 RNASE10 RNF126 RNF149 RNF151 RNF180 RNF214 RNF25 RNF40 RNF43 RNF6 ROBO4 RORC ROS1 RP1 RP1L1 RPH3A RPN1 RPN2 RPP38 RPS17 RPS6KL1 RRP1 RRP12 RRP1B RRP9 RSBN1 RSF1 RSPO4 RTN3 RTP3 RTTN RUBCNL RUNX2 RXFP2 RYR1 RYR3 S100A3 SACK1C SACK1E SAG SALL4 SAMD15 SASH3 SAXO2 SCAF4 SCAF8 SCAMP2 SCARA3 SCARF1 SCD SCN10A SCNM1 SCNN1D SCRN2 SEC16B SEC24C SEC31B SECISBP2 SECISBP2L SELENOI SELENOP SELPLG SEMA3F SEMA6A SEMA6C SENP2 SENP5 SERPINA11 SERPINA12 SERPINB1 SERPINE1 SERPINE3 SERPING1 SETD1B SETD2 SETD7 SEZ6 SF3A1 SFR1 SFSWAP SFXN2 SGO2 SGSM2 SGTB SH2D5 SHROOM1 SHROOM3 SHROOM4 SI SIGLEC1 SIK3 SIMC1 SIN3B SKA2 SLC11A2 SLC13A1 SLC13A2 SLC15A2 SLC18B1 SLC1A4 SLC22A11 SLC22A12 SLC22A31 SLC24A2 SLC25A26 SLC26A1 SLC26A2 SLC26A3 SLC26A7 SLC26A8 SLC30A10 SLC33A1 SLC35A2 SLC35A4 SLC38A4 SLC39A2 SLC39A5 SLC44A3 SLC4A1 SLC4A11 SLC4A5 SLC5A1 SLC67A1 SLC67A2 SLC6A13 SLC6A2 SLC6A20 SLC6A4 SLC7A11 SLC9A4 SLCO1C1 SLCO2B1 SLIT1 SLITRK1 SLITRK4 SLMAP SLX4 SMOC1 SMPD1 SMPD2 SNAP47 SNAPC2 SND1 SNIP1 SNX1 SNX7 SOCS4 SON SORBS1 SORL1 SPARCL1 SPATA21 SPATA31G1 SPATA45 SPEG SPEN SPG11 SPHKAP SPICE1 SPINK5 SPN SPRED3 SPTA1 SPTB SPTBN5 SSC5D SSH2 ST6GALNAC5 STAB1 STARD13 STON2 STRC SUN5 SVEP1 SWAP70 SWSAP1 SYCP2L SYNE1 SYNE2 SYNM SYT16 SYT6 TACR3 TAGAP TAS1R2 TASOR2 TBCC TBX10 TBX19 TBX3 TBXAS1 TCEAL8 TCF15 TCN1 TCN2 TCOF1 TCP11L2 TCTN2 TDRD12 TDRD15 TEDC2 TEK TET1 TEX14 TEX15 TEX47 TF TFG TFRC TG TGM2 TGM5 TGM7 THAP9 THEM4 THNSL2 THSD7B TIAM2 TICRR TIRAP TJP1 TJP2 TKFC TKTL2 TLCD2 TLL2 TLN2 TM4SF1 TM4SF4 TMC2 TMC4 TMC6 TMCC1 TMEM108 TMEM109 TMEM114 TMEM161A TMEM184C TMEM255B TMEM41A TMEM63B TMEM67 TMEM74 TMEM87A TMLHE TMPRSS11B TMPRSS2 TNP2 TNR TOE1 TOP6BL TPH1 TPX2 TRA2A TRAF3IP3 TRAP1 TRAPPC12 TRAPPC14 TRAT1 TREH TREML2 TRIM37 TRIM58 TRIM8 TRIT1 TRMT2A TROAP TRPM2 TRPM4 TRPM8 TRPV2 TRPV3 TSC2 TSC22D1 TSEN2 TSHZ2 TSHZ3 TSPAN16 TSPEAR TTC12 TTC27 TTC32 TTC34 TTC8 TTI1 TTI2 TTK TTLL12 TTLL4 TTN TULP1 TUT7 TXN2 TXNDC15 TXNRD1 TYW3 UBAP1 UBAP2L UBE2G2 UBE2T UBE4B UBR1 UBR2 UBXN6 UCK2 UMOD UMODL1 UNC119 UNC13B UNC79 UPF3A URB1 USP16 USP28 USP29 USP42 USP43 USP45 USP8 VANGL2 VAPA VCAN VEGFD VILL VPS13B VPS13D VPS18 VWA5B2 WARS1 WASF3 WBP1 WDFY3 WDR12 WDR25 WDR3 WDR88 WIPF3 WIZ WNK2 WNK3 WRN WWC2 XDH XPO6 XRCC1 XRRA1 YIF1A YLPM1 YPEL1 ZAP70 ZBED6 ZBTB10 ZBTB37 ZBTB46 ZBTB49 ZC2HC1C ZC3H12B ZC3HAV1 ZDBF2 ZDHHC4 ZFHX4 ZFP62 ZFYVE9 ZKSCAN2 ZMYM2 ZMYND15 ZNF174 ZNF182 ZNF213 ZNF217 ZNF274 ZNF280A ZNF280B ZNF280D ZNF292 ZNF318 ZNF384 ZNF462 ZNF512B ZNF541 ZNF575 ZNF598 ZNF606 ZNF618 ZNF683 ZNF750 ZNF783 ZNF827 ZNF831 ZP1 ZP4 ZSCAN1 ZSCAN18 ZSCAN20

Column: mammoth_supplementary_material_1_dsx007.xls-WM_Phenotype_-_WebGestalt-Unnamed_2
Caption: protein-coding genes with a start loss and 18 protein-coding genes with pre-mature stop codons (**Supplementary Material S1**)  Click here for additional data file
Genes (216): AASS ABCA12 ABCA4 ABCB11 ABCC2 ABCG8 ACADM AGRN AK1 ALG11 ALG8 ALMS1 ALOX12B ANKRD11 AP4B1 AP4E1 APCDD1 APOB ARHGAP31 ASAH1 ASXL1 ATIC ATP7B BAAT BBS10 BCOR BLOC1S6 BPNT2 BRCA2 BRIP1 BSCL2 C6 CACNA1F CATSPER1 CC2D1A CCDC8 CDH23 CEP152 CEP290 CHAT COL17A1 COL7A1 COL8A2 COQ2 CP CPAP CPLANE1 CR2 CTNS CUBN CYB5A CYP17A1 DDC DDHD1 DDR2 DHCR24 DLL3 DNAH11 DSG4 DST DYNC2H1 DYSF ELANE ELP1 ENPP1 ERCC6 F11 F5 FAH FAN1 FANCC FANCM FGA FLNB FN1 FOXI1 FOXN1 FREM1 FREM2 FTL FYCO1 G6PC1 GBA1 GGCX GHR GJB4 GLB1 GLDC GLRA1 GM2A GNRHR GORAB HESX1 HPS1 HR HSD17B4 HYCC1 HYDIN ICOS IMPG2 INVS ITGB4 JAG1 KANSL1 KCNQ1 KIF7 KL KRT14 KRT5 L2HGDH LAMA2 LAMB2 LAMB3 LAMC2 LARGE1 LPIN1 LRBA LYST MCCC2 MKKS MLPH MPI MPO MTO1 MTR MUSK MYO3A MYO7A MYOC NAGA NDE1 NEB NF1 NHS NIN NME8 NOD2 NOTCH2 NPC1 NPHP1 NUP62 OCA2 OPLAH PAX2 PCDH15 PCNT PDE6B PDGFRB PEX1 PKD1 PLOD1 POLA1 POLG POLH PPT1 PSAP PTPRC QDPR RAB3GAP2 RAG1 RARS2 RBM28 RELN RFX6 RP1 RSPO4 RTTN RYR1 SAG SALL4 SERPINE1 SI SLC11A2 SLC22A12 SLC26A2 SLC26A3 SLC30A10 SLC33A1 SLC4A1 SLC4A11 SLC5A1 SLC67A1 SLC6A20 SLX4 SMOC1 SMPD1 SNIP1 SPG11 SPINK5 SPTA1 TACR3 TBX19 TBXAS1 TCN2 TCTN2 TF TG TGM5 TJP2 TMEM114 TMEM67 TREH TRIM37 TRPV3 TSC2 TSPEAR TTC8 TTN TULP1 UBR1 UMOD VCAN VPS13B WRN XDH ZAP70

Column: mammoth_supplementary_material_1_dsx007.xls-WM_Phenotype_-_WebGestalt-Unnamed_5
Caption: protein-coding genes with a start loss and 18 protein-coding genes with pre-mature stop codons (**Supplementary Material S1**)  Click here for additional data file
Genes (215): AASS ABCA12 ABCA4 ABCB11 ABCC2 ABCG8 ACADM AGRN AK1 ALG11 ALG8 ALMS1 ALOX12B ANKRD11 AP4B1 AP4E1 APCDD1 APOB ARHGAP31 ASAH1 ASXL1 ATIC ATP7B BAAT BBS10 BCOR BLOC1S6 BPNT2 BRCA2 BRIP1 BSCL2 C6 CACNA1F CATSPER1 CC2D1A CCDC8 CDH23 CEP152 CEP290 CHAT COL17A1 COL7A1 COL8A2 COQ2 CP CPAP CPLANE1 CR2 CTNS CUBN CYB5A CYP17A1 DDC DDHD1 DDR2 DHCR24 DLL3 DNAH11 DSG4 DST DYNC2H1 DYSF ELANE ELP1 ENPP1 ERCC6 F11 F5 FAH FAN1 FANCC FANCM FGA FLNB FN1 FOXI1 FOXN1 FREM1 FREM2 FTL FYCO1 G6PC1 GBA1 GGCX GHR GJB4 GLB1 GLDC GLRA1 GM2A GNRHR GORAB HESX1 HPS1 HR HSD17B4 HYCC1 HYDIN ICOS IMPG2 INVS ITGB4 JAG1 KANSL1 KCNQ1 KIF7 KL KRT14 KRT5 L2HGDH LAMA2 LAMB2 LAMB3 LAMC2 LARGE1 LPIN1 LRBA LYST MCCC2 MKKS MLPH MPI MPO MTO1 MTR MUSK MYO3A MYO7A MYOC NAGA NDE1 NEB NF1 NHS NIN NME8 NOD2 NOTCH2 NPC1 NPHP1 NUP62 OCA2 PAX2 PCDH15 PCNT PDE6B PDGFRB PEX1 PKD1 PLOD1 POLA1 POLG POLH PPT1 PSAP PTPRC QDPR RAB3GAP2 RAG1 RARS2 RBM28 RELN RFX6 RP1 RSPO4 RTTN RYR1 SAG SALL4 SERPINE1 SI SLC11A2 SLC22A12 SLC26A2 SLC26A3 SLC30A10 SLC33A1 SLC4A1 SLC4A11 SLC5A1 SLC67A1 SLC6A20 SLX4 SMOC1 SMPD1 SNIP1 SPG11 SPINK5 SPTA1 TACR3 TBX19 TBXAS1 TCN2 TCTN2 TF TG TGM5 TJP2 TMEM114 TMEM67 TREH TRIM37 TRPV3 TSC2 TSPEAR TTC8 TTN TULP1 UBR1 UMOD VCAN VPS13B WRN XDH ZAP70

Column: mammoth_supplementary_material_1_dsx007.xls-WM_KEGG_-_WebGestalt-Unnamed_2
Caption: protein-coding genes with a start loss and 18 protein-coding genes with pre-mature stop codons (**Supplementary Material S1**)  Click here for additional data file
Genes (340): AASS ABCA12 ABCA4 ABCA5 ABCB1 ABCB11 ABCB5 ABCC10 ABCC11 ABCC2 ABCG8 ABL1 ACAA2 ACADL ACADM ACAP3 ACOX2 ACSL5 ACSM4 ADCY6 ADRB2 AFDN AGRN AK1 ALG11 ALG8 ALOX12B AMPD1 ANPEP AOX1 AP4B1 AP4E1 APAF1 APOA4 APOB ARAP1 ARAP2 ARAP3 ARFGAP1 ARHGEF6 ASAH1 ASAP3 ASH1L ATIC ATP2A3 ATP2B4 ATP5MC2 ATP5MC3 BAAT BAK1 BIRC2 BMAL1 BMP2 BMS1 BRCA2 BRS3 C5 C5AR1 C6 CACNA1F CACNA1I CAD CAPN1 CAPN2 CCDC6 CCL17 CCL24 CD1D CD1E CD4 CD55 CD7 CES5A CHAT CHMP4A CHPT1 CHRNA6 CHRNA9 CHRNB3 CIRSR CNDP1 CNTF COL6A6 COQ2 COX4I1 CR2 CSF1R CSF2RA CSF3R CTNS CTSE CTSH CTSS CUBN CYP17A1 CYP2U1 CYP39A1 DDC DEGS1 DHCR24 DLL3 DLST DNAJC6 DRD2 DSG1 DSG2 DTX2 EGF EHHADH EIF2AK2 ENPP1 EPHB3 EPS15 F11 F5 F8 FABP2 FABP4 FAH FASN FCSK FGA FLNB FLOT2 FLT1 FN1 FPGS G6PC1 G6PC2 GABRR2 GALNT11 GANC GBA1 GHR GLB1 GLDC GLRA1 GM2A GNL3 GNL3L GNRHR GPD2 GRK6 GRK7 GSTZ1 GTPBP4 HRH1 HSD17B4 HTR1E HYOU1 ICOS IDH2 IDH3G IL17RB IL22RA1 IL24 IL4 INHBE INPP5D IRAG1 IRS1 ITGA10 ITGA11 ITGA5 ITGA8 ITGAE ITGAX ITGB4 ITPR1 JAG1 JAM2 KCNMB3 KCNQ1 KHK KNG1 LAMA2 LAMB1 LAMB2 LAMB3 LAMC2 LAMP1 LAMP3 LMO7 LPGAT1 LSG1 MAN1C1 MASP2 MBL2 MBOAT2 MCCC2 MCHR2 MECOM MGAT4A MGAT4C MGAT5B MMP9 MPDZ MPI MTR MVD MYH1 MYH13 MYLK NADK NAGA NAT10 NGEF NGFR NLGN2 NMBR NOTCH2 NPC1 NPC1L1 NPLOC4 NSD1 NT5C NUDT9 NUP210 NUP210L NUP214 NUP50 NUP62 OXSM P4HA2 PAK5 PCYT2 PDCD6IP PDE6B PDE7B PDGFRB PER3 PEX1 PEX11G PFAS PGS1 PIK3C2A PIK3C2G PIP4K2A PLA2G4E PLAU PLCB3 PLOD1 PLXNA3 PLXNB1 PLXNC1 POLA1 POLG POLR3G POM121L2 POP1 PPP1R3C PPT1 PSAP PSD2 PSEN2 PTK2 PTPN1 PTPRC PTPRJ QDPR RAG1 RALGDS RBM28 RELN REV3L RIOK1 RORC RPN1 RPN2 RPP38 RXFP2 RYR1 RYR3 SCD SEC24C SEC31B SELENOI SELPLG SEMA3F SEMA6A SEMA6C SENP2 SERPINB1 SERPINE1 SERPING1 SETD1B SETD2 SETD7 SI SIGLEC1 SLC11A2 SLC26A3 SLC26A7 SLC33A1 SLC4A5 SLC5A1 SLC9A4 SLIT1 SMPD1 SMPD2 SOCS4 SORBS1 SPN SSH2 ST6GALNAC5 TACR3 TAS1R2 TBXAS1 TCN2 TCOF1 TFG TFRC TIAM2 TJP1 TJP2 TKTL2 TLN2 TMLHE TNR TPH1 TREH TRIT1 TSC2 TTN TXNRD1 UBE2G2 UBE4B UBXN6 UCK2 UPF3A USP8 VAPA VCAN VEGFD WARS1 WASF3 WDR3 XDH ZAP70 ZFYVE9
